Gene lists read by software from the paper's tables and supplementary files (Rummagene). Names were converted to human gene symbols, whatever the organism studied; row order is not kept.

Genes (267): RPS7, ACVR1C, MSANTD3, HOXA10, DAPK3, TMEM192, ZDHHC14, SLC4A4, TARDBP, CCND2, ACOT9, HAND2, COPE, FGF14, CYP4V2, SELENOO, ZNF710, ADA, SLC25A23, RCCD1, TMEM164, MXRA7, ATN1, RASL10A, CYB561, SEZ6, MCM3, NFATC1, ROBO3, PIGQ, UBE2C, TMEM92, BAALC, DPF3, GIPC1, ADCY1, MSL1, MRPL4, NEURL1, FAM3B, FUT9, NT5C3B, B3GNT2, GREM1, HELT, NAA20, NIPSNAP3B, ZCCHC14, SLC27A2, ZDHHC24, DAZAP2, HSP90AB1, RGS3, TMUB1, FAM89A, SYNDIG1L, EPB41, NEUROG1, TPD52L2, NTN3, DOCK6, HNRNPH1, SRRM3, EEF2, UNC80, LRRC3C, ERICH1, PROSER2, GRIN1, FGFR1, CCDC171, WNT2B, TMEM160, TFG, KCNQ2, WNK2, KCNQ4, APBA1, NHSL3, SOWAHD, HTRA3, KCNS2, C16orf86, LAGE3, TENT4B, MDH2, RPL22, ZFP28, DPP7, AMN, GJC1, C6orf89, SLC16A12, PANX2, PPP1R3C, BACE1, CACNB2, TRIO, SLC25A27, EBF4, PAX6, SLC6A4, FYN, CKAP2, TMSB4X, FZD9, CRYL1, RABGEF1, OBSL1, TMEM33, MKNK2, ADORA2A, ADORA2B, PGPEP1, CMTM4, SYNGR3, IRF2BP1, TMEM184A, PDCD4, ZNF3, SYTL1, FGFR2, FXYD6-FXYD2, STK11, CNPPD1, MPND, IRAK3, TRIM9, MECOM, FAM135A, CHPF, CCDC8, FAM222B, TBX1, RCOR3, PPM1N, AFAP1L2, LITAF, ABCB10, ANKRD13B, RRBP1, DOK7, CCDC106, HSF5, TEAD3, TMEM240, PRKCI, PSMD6, RNF213, MLLT1, HBQ1, SNTA1, ZDHHC7, COXFA4, MFGE8, DCAF4, MARCHF11, RPH3AL, TRABD2A, DEDD2, PRR18, GAS2L1, TSPYL4, UNKL, STK3, NYNRIN, NRXN1, MNMIP1, ZSCAN29, AUTS2, TM7SF3, CELF4, ANKFY1, FLI1, MLXIPL, ITPRIPL2, PRDM15, AGRN, PLEKHO1, SFRP2, RAD52, SAR1A, DPP9, SEMA3F, VEGFA, PDE9A, MGAT4B, TBPL1, FOXJ3, RASGEF1C, DENND4B, SNAP91, NUP50, LYSMD2, ZNF667, DGKH, ADCY2, FBXW2, PPFIA3, SCARB2, MEPCE, CARD10, RNF145, SLC18A2, CENPB, CNOT6L, LAPTM4B, SERPINB9, BAIAP3, AMIGO1, ZDHHC8, TXNRD2, EIF4EBP2, HVCN1, ASZ1, ZBTB48, SIPA1, WNT5A, USP39, PAPPA, ITPKA, PIGP, FEZF1, SLC25A22, PHC1, ZNF467, ATP9A, APBA3, NIT2, SIAH2, TACO1, LRPPRC, DNAH14, GEMIN8, ZNF607, KIF27, SYNGR2, LHX4, MDGA2, KIF7, SH3PXD2B, SLC24A4, CAVIN3, TET1, IGFBP4, COLEC12, PARP14, WNT2, ABCC11, WNT11, TP53I11, SAMD4A, RELL2, PYY, ASB1, C8orf76, CSNK1G3, VSIR, IL15RA, DNAJB14, TXNL1, APEH, NEIL1, NUSAP1, S1PR5, KREMEN1, JAG2
Column: 41467_2025_58618_MOESM5_ESM.xlsx-Sheet1-Unnamed_6

Genes (261): FAM89A, SYNDIG1L, TMEM240, HAND2, TEAD3, ZNF3, PIGQ, KIF7, ASZ1, CYB561, TPD52L2, PGPEP1, RASGEF1C, WNT5A, KIF27, FAM222B, DPP9, RAD52, LITAF, ADCY2, MCM3, S1PR5, TMSB4X, RNF145, APBA1, TP53I11, RABGEF1, TSPYL4, IL15RA, NRXN1, ZBTB48, IRF2BP1, USP39, ROBO3, ZNF667, ZDHHC7, HBQ1, ACOT9, ZNF467, SLC6A4, TBX1, WNT2, ANKRD13B, PPP1R3C, TMEM92, SAMD4A, CRYL1, ITPKA, PANX2, DEDD2, DNAJB14, MDGA2, DCAF4, FEZF1, CCDC8, KCNQ4, LAGE3, NEUROG1, UNC80, FLI1, LRPPRC, AGRN, PROSER2, ZDHHC8, WNK2, EPB41, FOXJ3, SLC16A12, VEGFA, ZDHHC24, TARDBP, CNOT6L, PYY, PRR18, NT5C3B, HSF5, ADCY1, SLC25A27, NIT2, DPP7, NEURL1, MDH2, SNTA1, MECOM, TXNRD2, MGAT4B, KREMEN1, MSANTD3, ATN1, AFAP1L2, EBF4, APEH, WNT11, TM7SF3, IGFBP4, GRIN1, RCOR3, HNRNPH1, ZNF710, SLC4A4, SYNGR3, MXRA7, NUSAP1, C16orf86, BAIAP3, MSL1, KCNQ2, ZCCHC14, RNF213, AMIGO1, SOWAHD, WNT2B, FAM135A, PHC1, ABCC11, MRPL4, NUP50, TMUB1, LYSMD2, RPH3AL, PPM1N, NFATC1, SH3PXD2B, IRAK3, NTN3, RASL10A, RPS7, PLEKHO1, SERPINB9, TFG, TXNL1, TMEM164, NEIL1, NYNRIN, MPND, FGFR2, GJC1, GIPC1, TMEM184A, FZD9, DOCK6, C6orf89, STK11, HVCN1, PRDM15, FXYD6-FXYD2, SAR1A, CENPB, TRIM9, CCDC171, COPE, TET1, PAX6, ZSCAN29, APBA3, SFRP2, SRRM3, TRABD2A, SCARB2, JAG2, CHPF, GEMIN8, ITPRIPL2, TRIO, TMEM33, ANKFY1, SIAH2, TMEM192, CKAP2, ADA, SYNGR2, PAPPA, ZFP28, LAPTM4B, ASB1, ERICH1, SEMA3F, COLEC12, EEF2, CSNK1G3, CYP4V2, SLC27A2, GAS2L1, PIGP, TBPL1, CNPPD1, RRBP1, COXFA4, UBE2C, CMTM4, FBXW2, MEPCE, FUT9, AMN, MKNK2, HTRA3, SIPA1, RPL22, CARD10, MNMIP1, PPFIA3, SEZ6, MFGE8, RELL2, TACO1, C8orf76, SLC24A4, RCCD1, ADORA2A, FGF14, CELF4, HELT, NIPSNAP3B, UNKL, PDE9A, DGKH, SNAP91, BACE1, PARP14, HOXA10, MLXIPL, ATP9A, NAA20, LRRC3C, CCDC106, PRKCI, ACVR1C, SLC25A22, DOK7, B3GNT2, GREM1, AUTS2, HSP90AB1, LHX4, CACNB2, DNAH14, RGS3, ZNF607, FGFR1, SLC18A2, MLLT1, BAALC, SYTL1, PSMD6, OBSL1, TMEM160, DENND4B, DAZAP2, SLC25A23, FYN, ABCB10, EIF4EBP2, FAM3B, ADORA2B, CCND2, ZDHHC14, KCNS2, STK3, PDCD4, DPF3, DAPK3
Column: 41467_2025_58618_MOESM5_ESM.xlsx-Sheet1-Unnamed_7

Paper: PMC11982267
